Gene lists read by software from the paper's tables and supplementary files (Rummagene). Names were converted to human gene symbols, whatever the organism studied; row order is not kept.

Genes (5): DIO2, MAB21L3, ACKR2, UBA7, DIO3
Column: 1471-2261-7-29.nxml--Unnamed_0
Caption: Non-magnified ECGs were investigated at 50 mm/s and **1**  P wave duration estimation methodologiesD1D2D3D4D5D6D7D8

Paper: PMC2082277
